Paper: PMC7688007
Gene lists read by software from the paper's tables and supplementary files (Rummagene). Names were converted to human gene symbols, whatever the organism studied; row order is not kept.

Column: 13567_2020_858_MOESM9_ESM.docx-0-Unnamed_0
Caption: HSF, OCT1, IRF1, IRF2, CREBP for Wap65-2 as compared to Wap65-1 (Additional files 1, **9**)  Additional file 9: Transcription factor binding sites of carp Wap65-1 and Wap65-2
Genes (7): CEBPA, IL6, IRF1, IRF2, JUN, SOAT1, SP1
